Paper: PMC3491396
Source: Rummagene, which extracts columns of genes from supplementary tables. Genes are given as human symbols even where the study used another organism, and not in the table's order.

Column: gb-2012-13-9-r52.nxml--Cooperative_repression_by_TCF7L2_and_GATA3
Caption: before and after knockdown of TCF7L2 or GATA3. We found that the expression of 91**4**  Genes repressed by TCF7L2 via a GATA motifCCND1COL5A1CYP24A1GPRC5AKRT80LYPD1MAP2RASGRP1RHOBTB3TGFB2TGFBR2
Genes (16): ABCA12, APP, CAPN2, CDH11, EPHA4, GALC, LTBP1, LYPD3, MARCKS, NCOA3, NFAT5, PAM, RNF145, S100A10, SECISBP2L, SORL1

Column: gb-2012-13-9-r52.nxml--TCF7L2_antagonizes_GATA3-mediated_activation
Caption: before and after knockdown of TCF7L2 or GATA3. We found that the expression of 91**4**  Genes repressed by TCF7L2 via a GATA motifCCND1COL5A1CYP24A1GPRC5AKRT80LYPD1MAP2RASGRP1RHOBTB3TGFB2TGFBR2
Genes (11): CCND1, COL5A1, CYP24A1, GPRC5A, KRT80, LYPD1, MAP2, RASGRP1, RHOBTB3, TGFB2, TGFBR2
